Source: Rummagene, which extracts columns of genes from supplementary tables. Genes are given as human symbols even where the study used another organism, and not in the table's order.

Genes (159): AASDHPPT ABI1 AGAP6 AGBL4 AHCTF1 ALDH1A1 ALDOA ANAPC5 ANGEL2 ANKHD1 ANKRD17 ANKRD36B AP1S3 ARF4 ARL1 ARL17A ARL17B ASCL2 ATP6V1A ATP6V1G2 ATRX ATXN7 BCLAF1 BOD1L1 C1QBP CALM1 CALU CANX CASK CD44 CD55 CD9 CDH1 CP CSNK1A1 CTSC DAPK3 DDX39B DDX42 DDX5 DEGS1 DNAJC10 DNAJC7 DPP4 DPP8 ELOC ERBB3 ESYT2 EZR FAM133B FBXO9 FEM1B FKBP11 FOLH1 FOXP1 GALNT7 GLG1 GMDS GOLGA8A GOLGA8B GPCPD1 GUCY1A2 HECTD1 HEXB HLA-DQA1 HNRNPA2B1 HNRNPC HNRNPD HNRNPDL HNRNPM HSD17B4 HSP90AA1 HSP90B1 HSPA5 HSPA9 IFI16 IQGAP1 ITGA6 ITGB1 ITPKB KPNA1 KRR1 LARS1 LIM2 LRRFIP1 MCM3AP MIA3 MPHOSPH6 MTUS1 MUC3A N4BP2L2 NAA15 NEMF NF2 NKTR NTRK3 NUMB ODR4 OGA PAPOLA PAXBP1 PDE4D PDE8A PDIA3 PDLIM5 PEX3 PIK3C2A PILRB PLA2R1 PPIG PPP4R3A PSMA1 PSMA3 PTMS PTP4A1 RAB1A RAB27B RBBP6 RBM25 RBM39 RPL18A RPN2 RSRP1 SAR1B SEC23B SELENOT SFPQ SLC30A5 SLC5A1 SMARCA2 SON SORBS2 SRPRA SRSF11 SSR1 STAM2 SYNCRIP TBC1D30 TECPR1 TFAP2A TM9SF2 TOX4 TPM4 TTC3 UBXN4 USO1 WASHC4 WDR1 YLPM1 YWHAB ZBTB44 ZCCHC2 ZNF12 ZNF207 ZNF414 ZNF638 ZNF644 ZNF75A ZRANB2
Column: Table_1.docx-0-Gene_symbol
Caption: up-regulated and 153 down-regulated genes in the TED lacrimal glands ( Figure 1B , **Table S1**)  Click here for additional data file

Genes (13): CANX DDX5 DNAJC10 HNRNPA2B1 HNRNPC HNRNPD HNRNPM HSP90AA1 HSP90B1 HSPA5 HSPA9 RBM25 SRSF11
Column: fendo-11-571151.nxml--Gene_symbol
Caption: HNRNPC, CANX, HSPA5, HSP90B1, SRSF11, DDX5, RBM25, HNRNPA2B1, and HSPA9 ( Figure 3C , **Table 1**)  The hub genes associated with lacrimal gland enlargement in Graves’ ophthalmopathyFalse discoveryrate (FDR)CANXHSPA9RBM25HNRNPCDNAJC10DDX5HNRNPMHNRNPDHSP90AA1HSP90B1HSPA5HNRNPA2B1SRSF11

Paper: PMC7888479
